Source: Rummagene, which extracts columns of genes from supplementary tables. Genes are given as human symbols even where the study used another organism, and not in the table's order.

Genes (30): SDHA, RET, SUCLG2, MDH2, SDHB, TMEM17, BRAF, FH, IDH1, GOT2, KRAS, IDH3B, H3-3A, HRAS, NF1, SDHD, MET, KIF1B, DLST, MEN1, IDH2, VHL, MAX, CSDE1, SDHAF2, DNMT3A, SDHC, PTEN, ATRX, FGFR1
Column: fendo-14-1137456.nxml--Gene
Caption: than 20 genes (5–7), these different mutations can be separated into three main clusters (**Table 1**)  Pheo/PGL susceptibility genesVHLSDHDSDHCSDHBSDHAF2SDHAIDH1IDH2HIF2A/EPAS1FHPHD1/EGLN2PHD2/EGLN1H3F3AGOT2IDH3BKIF1BDNMT3ASLA25A11MDH2DLSTSUCLG2RETNF1MEN1PTENTMEM17MAXCDK2BKRASHRASBRAFATRXFGFR1METMERKTCSDE1UBTF-MAML3

Paper: PMC10073672
